Source: Rummagene, which extracts columns of genes from supplementary tables. Genes are given as human symbols even where the study used another organism, and not in the table's order.

Genes (803): ABLIM1, ACAP1, ACIN1, ADAM19, ADAR, ADD1, ADNP, AHNAK, AIP, AKAP11, AKAP13, AKAP17A, AKAP9, AKIRIN1, AKNA, AMD1, ANKIB1, ANKRD11, ANKRD12, ANKRD44, ANP32B, ANP32E, ANXA6, AP1G2, APOBEC3C, APOBEC3G, APOL3, APOL6, ARAP2, ARF6, ARGLU1, ARHGAP15, ARHGAP30, ARHGAP4, ARHGAP45, ARHGAP9, ARHGDIB, ARHGEF1, ARHGEF3, ARHGEF6, ARID1A, ARID4A, ARID4B, ARID5A, ARID5B, ARIH2, ARL4C, ASH1L, ASXL1, ASXL2, ATF7IP, ATM, ATP11B, ATP2A3, ATP2B4, ATP8B2, ATRX, ATXN1, ATXN2L, ATXN7, BAZ1B, BAZ2A, BBX, BCL11B, BCL2, BCL2L11, BCLAF1, BDP1, BHLHE40, BICDL1, BIN1, BIN2, BIRC3, BIRC6, BLTP1, BOD1L1, BPTF, BRD1, BRD10, BRD7, BRWD1, BTAF1, BTG1, BTN3A1, BTN3A2, BUB3, C6orf89, C9orf78, CAB39, CALM1, CAMK4, CARD11, CARD8, CASP8, CBFB, CBLB, CCDC69, CCDC88C, CCL5, CCND2, CCND3, CCNDBP1, CCNL2, CCR5, CCSER2, CD2, CD247, CD28, CD37, CD3D, CD3E, CD3G, CD48, CD5, CD6, CD69, CD8A, CD96, CD99, CDC14A, CDC25B, CDC42SE1, CDC42SE2, CDK12, CDK13, CDK6, CDKN1B, CDR2, CDV3, CEBPZ, CELF1, CELF2, CEMIP2, CEP120, CEP350, CEP57, CEP85L, CERK, CGGBP1, CHD1, CHD2, CHD3, CHD6, CHD8, CISH, CLEC2B, CLEC2D, CLK1, CNN2, CNOT6L, CNTRL, CORO1A, CPNE1, CREBBP, CREM, CRKL, CSK, CSNK1G2, CSNK1G3, CTCF, CTR9, CXCR4, CYBC1, CYFIP2, CYLD, CYTH1, CYTIP, DAXX, DCAF5, DCP2, DDX23, DDX24, DDX27, DDX39A, DDX39B, DDX46, DDX5, DDX6, DEF6, DEK, DGKA, DHX36, DIAPH1, DIDO1, DIP2A, DNMT1, DOCK10, DOCK8, DOK2, DPP4, DR1, DUSP16, DYRK1A, DYRK2, EFCAB14, EIF2AK2, ELF1, ELK4, EMB, EML4, EPB41, EPC1, EPS15, ERAP1, ERN1, ESYT1, ESYT2, ETS1, EVL, FAM111A, FAM13B, FAM78A, FAU, FBL, FBXL3, FBXW7, FCMR, FGD3, FGFR1OP2, FIP1L1, FKBP5, FLI1, FMNL1, FMR1, FNBP1, FNBP4, FOSL2, FOXO1, FOXP1, FRMD4B, FRYL, FURIN, FXYD5, FYB1, FYN, G3BP2, GATAD2B, GBP4, GBP5, GCC2, GGNBP2, GIMAP1, GIMAP4, GIMAP5, GIMAP6, GIMAP7, GIT2, GLG1, GLS, GNG2, GOLGB1, GPBP1, GPR171, GPRIN3, GRAP2, GRK2, GRK6, GSDMD, GSPT1, GSTK1, GTF3A, GZMA, H1-4, H4C3, HDAC1, HECA, HELZ, HERC1, HERPUD2, HEXIM1, HINT1, HIPK1, HIVEP2, HMGB1, HMGB2, HNRNPA0, HNRNPA1, HNRNPA3, HNRNPDL, HNRNPH1, HNRNPR, HNRNPUL1, HNRNPUL2, HP1BP3, HTATSF1, HUWE1, ICAM3, ICE1, ID2, IFITM1, IK, IKZF1, IKZF3, IL10RA, IL16, IL27RA, IL2RB, IL2RG, IL32, IL4R, IL7R, ILF3, IMMT, INPP5D, IRF1, IRF3, IRF4, ISG20, ITGA4, ITGAL, ITGB1, ITGB7, ITK, ITM2A, ITPKB, ITSN2, JADE1, JADE2, JAK1, JAK3, JMY, JOSD1, KAT2B, KAT6A, KAT6B, KCNA3, KDM2A, KDM3A, KDM5A, KDM6A, KDM7A, KHNYN, KIAA0040, KIF21B, KIF2A, KLF12, KLF13, KLF2, KLHL36, KMT2A, KMT2E, LBH, LBR, LCK, LDHA, LEPROTL1, LGALS8, LIMD2, LNPEP, LPIN2, LRRC8C, LSM14A, LTB, LUC7L, LUC7L3, MACF1, MADD, MAF, MALT1, MAN1A2, MAP3K1, MARF1, MAT2B, MATR3, MAX, MBNL1, MBP, MBTPS1, MCM6, MCM7, MCUB, MDFIC, MDN1, MECP2, MED1, MED13, MFHAS1, MGA, MGAT4A, MGAT5, MIA3, MIB1, MIER1, MLLT3, MLLT6, MORC3, MPHOSPH8, MPRIP, MRFAP1L1, MSI2, MSL2, MSN, MTR, MXD4, MYBL1, MYCBP2, MYH9, MYL12A, NAP1L1, NAP1L4, NASP, NCOA2, NCOA3, NCOR1, NCOR2, NFATC2, NFATC3, NIBAN1, NIN, NIPAL3, NIPBL, NKTR, NLRC5, NLRP1, NOLC1, NOP53, NOP56, NOP58, NSD1, NSD3, NUCLEOLIN, NUP50, OAS2, OGA, OGT, OPTN, OTUD5, P2RY10, P2RY8, PA2G4, PACS1, PAG1, PAK2, PARP1, PARP8, PBXIP1, PCF11, PCGF5, PCNT, PCNX1, PCSK7, PDE3B, PDE4B, PDE4D, PDS5A, PFKP, PGGHG, PHACTR2, PHC3, PHF12, PHF20L1, PHF3, PHIP, PIEZO1, PIK3CA, PIK3CD, PIK3IP1, PIK3R1, PIM1, PIM2, PIP4K2A, PITPNC1, PLCG1, PLCL2, PLEKHA2, PLP2, PNISR, PNN, POLG, POLR2A, POLR2B, PPIG, PPM1G, PPP1R12A, PPP1R16B, PPP2R5A, PPP2R5C, PPP4R3A, PPP6R1, PPTC7, PRDM1, PRDM2, PRF1, PRKACB, PRKCH, PRKCQ, PRKX, PRNP, PRP4K, PRPF38B, PRPF8, PRRC2A, PRRC2B, PRRC2C, PSIP1, PSMB9, PSME1, PSTPIP1, PTBP3, PTGER2, PTGER4, PTMA, PTPN1, PTPN11, PTPN22, PTPN4, PTPRC, PTPRCAP, PUM2, PURA, QRICH1, RAB27A, RABGAP1L, RAC2, RAD21, RANBP2, RAP1A, RASA2, RASA3, RASAL3, RASGRP1, RASSF5, RBL2, RBM17, RBM25, RBM26, RBM27, RBM33, RBM39, RBM5, RBM6, RBM8A, RBMS1, RC3H1, RC3H2, RCAN3, RCSD1, RECQL, RESF1, REST, RETREG3, RFC1, RFLNB, RFTN1, RGS1, RHOH, RIF1, RIPOR2, RNF125, RNF166, RNF168, RNF19A, RNF213, RNF216, RNF4, RO60, ROCK1, RORA, RPA1, RPL13A, RPL27A, RPL28, RPL30, RPL31, RPL32, RPL36AL, RPLP2, RPS15A, RPS16, RPS19, RPS21, RPS27, RPS27A, RPS29, RPS3, RPS6KA3, RPSA, RRP1B, RSBN1, RSBN1L, RSF1, RSL24D1, RSRP1, RTF1, RUNX3, S100A4, S1PR1, S1PR4, SACM1L, SACS, SAFB, SAFB2, SAMD3, SAMD9, SAMD9L, SARAF, SART3, SATB1, SBF1, SBNO1, SEC16A, SELENOK, SELL, SELPLG, SEMA4D, SESN3, SET, SETD2, SETX, SF1, SF3A3, SF3B1, SF3B2, SFSWAP, SFT2D2, SH2D1A, SH3KBP1, SHISA5, SIK3, SIN3A, SKAP1, SKI, SLAMF1, SLC38A1, SLC4A7, SLFN5, SLTM, SMAD3, SMAP2, SMARCA5, SMARCC1, SMARCC2, SMARCE1, SMC1A, SMC3, SMC4, SMCHD1, SMG1, SNRK, SNRNP200, SNRNP70, SNRPD2, SON, SOS1, SP100, SP110, SPATA13, SPEN, SPN, SPOCK2, SPSB3, SPTAN1, SPTBN1, SPTY2D1, SRRM1, SRRM2, SRRT, SRSF11, SRSF2, SRSF4, SRSF5, SRSF7, SSH2, ST3GAL1, ST6GAL1, STAT4, STAT5B, STIM1, STIM2, STK10, STK17A, STK17B, STK38, STK4, STT3B, STX16, SUB1, SUN2, SUPT16H, SUPT5H, SUPT6H, SURF4, SUZ12, SYF2, SYNE1, SYNE2, SYNRG, SYTL3, TAB2, TAF15, TAF1D, TAF7, TASOR, TBC1D10C, TBC1D2B, TBCB, TBCD, TCF20, TCF7, TCOF1, TENT5C, TERF2IP, TES, TGFB1, THOC2, THUMPD1, TIA1, TIGIT, TLE5, TLK1, TMC6, TMC8, TMEM123, TMEM245, TMEM259, TMEM43, TMF1, TMPO, TMSB4X, TMX4, TNFAIP3, TNFAIP8, TNFRSF25, TNIK, TNRC6B, TOP2B, TPP2, TPR, TRA2B, TRABD, TRADD, TRAF3IP3, TRAF5, TRANK1, TRAPPC10, TRAT1, TRIB2, TRIM22, TRPM7, TRRAP, TSC22D3, TSPAN14, TSPYL2, TTC39C, TUBA4A, TUT4, U2SURP, UBA52, UBALD2, UBE2D2, UBE2G2, UBR4, UBR5, UBTF, UBXN1, UBXN7, UHMK1, USP1, USP34, USP36, USP47, USP48, USP7, UTRN, UXS1, VCPIP1, VPS13C, VPS13D, WBP11, WDR26, WDR6, WDR82, WIPF1, WNK1, XAF1, XPC, XPO1, XRN1, YARS1, YTHDC1, YWHAB, ZAP70, ZBTB1, ZBTB44, ZC3H11A, ZC3H13, ZC3H18, ZC3H7A, ZC3HAV1, ZFC3H1, ZFP36L2, ZNF101, ZNF146, ZNF217, ZNF276, ZNF451, ZNF609, ZNF638, ZNF655, ZNF800, ZNF91, ZNFX1, ZZEF1
Column: pnas.2121720119.sd02.xlsx-T_cells-Supplemental_Dataset_2

Genes (567): ABCA1, ABTB1, ACAP2, ACSL1, ACTB, ACTR3, ADAM10, ADAM8, ADAR, ADGRE2, ADGRG3, ADIPOR1, ADM, ADPGK, AFTPH, AIF1, AKIRIN2, AKNA, ALOX5AP, ALPL, ANKRD12, ANP32A, APBB1IP, APOBEC3A, APOBR, APOL6, AQP9, ARAP1, ARHGAP25, ARHGAP26, ARHGAP30, ARHGAP45, ARHGAP9, ARHGEF2, ARID4B, ARPC5, ARRB2, ASAH1, ASAP1, ATG3, ATP13A3, ATP2B1, ATP6V0B, ATP6V0D1, ATP6V0E1, ATP6V1B2, ATP6V1C1, ATP6V1E1, AZIN1, B2M, B3GNT5, B4GALT5, BACH1, BASP1, BAZ1A, BCL2A1, BCL3, BCL6, BEST1, BHLHE40, BID, BNIP3L, BOD1L1, BRD4, BRI3, BRWD3, BTG2, C3AR1, C5AR1, CAMKK2, CAP1, CAPZA1, CAPZA2, CARD16, CARD8, CASC3, CASP1, CASP4, CCDC88B, CCL3, CCL4, CCNL1, CCR1, CCRL2, CD300A, CD44, CD53, CD55, CD58, CD63, CD82, CD83, CDC42EP3, CDC42SE1, CDKN1A, CEBPB, CEBPD, CFLAR, CHD1, CHD2, CHMP2A, CHMP4B, CHST15, CIRSR, CLEC2B, CLEC4E, CLEC7A, CLIC1, CNN2, COTL1, COXFA4L3, CPD, CPEB4, CREBBP, CREBRF, CREM, CSF2RB, CSF3R, CSNK1D, CSRNP1, CTSS, CWC25, CXCL1, CXCL16, CXCL8, CXCR2, CXCR4, CYBA, CYBB, CYRIB, CYSTM1, CYTH4, CYTIP, DAPP1, DAZAP2, DBNL, DDIT3, DDX3X, DDX60L, DENND3, DENND5A, DGAT2, DMXL2, DOCK4, DOCK5, DOCK8, DSE, DTX3L, DUSP1, DUSP2, DUSP6, ECE1, EFHD2, EGR3, EHBP1L1, EHD1, ELF1, ELOVL5, EML4, EP300, ERBIN, ETF1, ETS2, EVI2A, EVI2B, FBRS, FBXL5, FCAR, FCER1G, FCGR2A, FCGR3A, FCGR3B, FERMT3, FFAR2, FGD3, FGR, FKBP15, FLOT1, FMNL1, FNDC3B, FNIP1, FOS, FOSL2, FPR1, FPR2, FUS, FYB1, G0S2, GAB2, GABARAPL2, GADD45B, GBP1, GBP2, GBP5, GCA, GK, GLUL, GMFG, GNA13, GNAI2, GNAI3, GNG2, GPBP1, GPR65, GPSM3, GRAMD1A, GRB2, GRINA, H3-3B, HCAR2, HCAR3, HCK, HCLS1, HIF1A, HIP1, HIVEP2, HNRNPF, HNRNPH2, ICAM1, ICAM3, IER3, IFIH1, IFIT2, IFIT3, IFITM2, IFITM3, IFNAR1, IFNGR1, IFNGR2, IGF2R, IGSF6, IL1B, IL1R2, IL1RAP, IL1RN, IL2RG, IL4R, IL6R, IQGAP1, IQSEC1, IRAK2, IRAK3, IRF1, IRF2, ISG20, ITGAM, ITGAX, ITM2B, ITPRIP, IVNS1ABP, JAK1, JAML, JMJD1C, JUNB, KAT6A, KATNBL1, KCNJ15, KDM6B, KLF10, KMT2C, KMT2E, LAMB3, LAMP2, LAPTM5, LBR, LCP1, LCP2, LILRB2, LIMK2, LITAF, LMNB1, LPCAT1, LRG1, LRP10, LRRK2, LST1, LYN, LYST, MAFF, MAP1LC3B, MAP3K11, MAP3K2, MAP4K4, MAP7D1, MAPKAPK2, MARCKS, MBOAT7, MBP, MCL1, MCTP1, MED13L, MEFV, MIER1, MLLT6, MMP25, MNDA, MPP1, MSL1, MSN, MSRB1, MTMR3, MX1, MX2, MXD1, MYD88, MYO1F, MYO9B, N4BP1, NABP1, NADK, NAGK, NAMPT, NAPA, NBN, NCF1, NCF2, NCF4, NEDD9, NFAM1, NFE2L2, NFKB1, NFKB2, NFKBIA, NFKBIZ, NIBAN1, NINJ1, NIPBL, NOP10, NOTCH2, NRDC, NSMAF, NT5C2, NUMB, NUP98, OSBPL8, OSER1, OSM, OXSR1, PACSIN2, PAG1, PAK1, PAK2, PARP14, PARP9, PCBP1, PCNX1, PDE4B, PELI1, PFKFB3, PHACTR1, PHF20L1, PI3, PICALM, PIK3AP1, PIK3R5, PILRA, PIM3, PITPNA, PLAU, PLAUR, PLEK, PLEKHA2, PLEKHO2, PLK3, PLSCR1, PLXNC1, PNRC1, PPIF, PPP1R12A, PPP1R15A, PPP1R15B, PPP1R18, PREX1, PRKCD, PRR13, PRRC2C, PSEN1, PSMB8, PSMB9, PTAFR, PTGS2, PTK2B, PTPN12, PTPN6, PTPRC, PTPRE, PTPRJ, PXN, QKI, R3HDM4, RAB20, RAB21, RAB5A, RAB5C, RAB7A, RAB8B, RAC2, RALB, RALGDS, RANBP2, RAP1A, RAP2C, RASSF2, RASSF3, RASSF5, RBM23, RBPJ, RESF1, RGS2, RHOG, RILPL2, RIPOR2, RIT1, RLF, RNF13, RNF149, RNF19B, RNF213, RNF24, RTF2, RXRA, RYBP, S100A11, S100A8, S100A9, S100P, SAMD9, SAMD9L, SAMSN1, SAT1, SBNO2, SCAF11, SCARF1, SDCBP, SEC14L1, SECTM1, SELL, SEMA4D, SERINC1, SERINC3, SERPINA1, SERPINB1, SETX, SF3B1, SGK1, SH3BP5, SHISA5, SHKBP1, SHOC2, SIPA1L1, SIRPA, SIRPB1, SKAP2, SKIL, SLA, SLAMF7, SLC11A1, SLC12A6, SLC15A3, SLC16A3, SLC20A1, SLC25A37, SLC2A3, SLC43A2, SLC6A6, SLU7, SMAP2, SMCHD1, SMG1, SNN, SNX10, SNX27, SOCS3, SOD2, SORL1, SP100, SP110, SP3, SPAG9, SPI1, SQSTM1, SRGN, SRSF5, STAG2, STAT1, STAT3, STAT6, STEAP4, STK10, STK4, STK40, STX3, STX4, SULF2, SUSD6, TAB2, TAF7, TAGAP, TAGLN2, TALDO1, TANK, TAP1, TAPBP, TCIRG1, TDP2, TECPR2, TET2, TFE3, THEMIS2, TLE3, TLN1, TLR2, TLR4, TMEM127, TMEM140, TMEM154, TNFAIP2, TNFAIP3, TNFAIP6, TNFRSF14, TNFRSF1A, TNFRSF1B, TNIP1, TOM1, TPD52L2, TPM3, TPP1, TREM1, TRIB1, TRIM25, TUT7, TXNIP, TXNRD1, TYROBP, UBE2B, UBE2D3, UBE2L6, UBE2R2, UBR4, USP15, VASP, VAV1, VEGFA, VMP1, VNN2, VSIR, WAS, WDFY3, WIPF1, WNK1, WSB1, WTAP, XPO6, YPEL3, YPEL5, ZC3H11A, ZDHHC18, ZEB2, ZFAND3, ZFP36L1, ZFYVE16, ZMIZ1, ZNF267, ZNF292, ZNF438, ZNFX1, ZYX
Column: pnas.2121720119.sd02.xlsx-Neutrophils-Supplemental_Dataset_2

Genes (427): ABL2, ACOT9, ACTR2, ADAM19, ADPGK, AGPAT3, AHR, AIP, AKAP13, AKIRIN1, ALCAM, ALDH2, ALG2, ALOX5, AMFR, AMZ2, ANKRD11, ANXA11, APAF1, ARAP2, ARHGAP31, ARHGAP45, ARHGEF2, ARID3A, ARL4C, ARL8B, ARPC2, ARPC4, ARSB, ASAP1, ASMTL, ATAD2B, ATF5, ATG3, ATP1B1, ATP1B3, ATXN2L, AVPI1, AXL, BCL2L11, BCL2L13, BHLHE40, BICD2, BID, BIRC2, BIRC3, BLOC1S6, BMF, BMP2K, BMPR2, BTAF1, BTBD7, BTG1, BTN2A2, C1orf162, C5orf15, CALHM6, CAMK1D, CBX6, CCDC50, CCL17, CCL22, CCNYL1, CCR7, CD1C, CD1E, CD274, CD40, CD74, CD80, CD83, CD86, CDC42SE1, CDK17, CDKN1A, CEP350, CERS6, CFLAR, CHD3, CHML, CHMP1B, CHST2, CIITA, CKLF, CLASP2, CLEC10A, CLIC2, CMIP, CMTM6, CNOT10, CNOT9, CNPPD1, COTL1, CPNE1, CPVL, CREBL2, CREM, CSF2RA, CST3, CST7, CSTA, CTNNB1, CTSH, CUL1, CUX1, CYB5R3, CYP20A1, CYP2S1, CYRIA, DAPP1, DBNL, DDX5, DENND1B, DPP9, DSE, DUSP4, DUSP5, EDEM1, EEIG2, EIF1, EIF2AK4, ENTPD1, EPB41L2, EPB41L3, ERC1, ERICH1, ETS2, ETV3, ETV6, FCGR2B, FCHSD2, FLT3, FMNL3, FNBP1, FOXN2, FOXN3, FSCN1, FYTTD1, GAS6, GBP4, GDI1, GLIPR1, GLS, GNA12, GNA13, GNA15, GOLIM4, GPR132, GPR157, GPR183, GRAMD1A, GRINA, GRIPAP1, GRK3, GRSF1, GSN, GSTP1, H2AZ1, H6PD, HBEGF, HERPUD1, HGSNAT, HLX, HMG20B, HNRNPM, HOOK3, HSPA13, ICOSLG, ID2, IDO1, IFITM3, IL13RA1, IL1R1, IL27RA, IL4I1, IL7R, INF2, INIP, INPP5F, INSIG1, IRF4, ITPRIPL2, JAK1, JAK2, JARID2, JAZF1, JOSD1, JPT1, KCTD20, KDM2A, KDM2B, KHDRBS1, KIF2A, KLF4, KLHL5, KYNU, LAD1, LAMP3, LAP3, LDLRAD4, LGALS9, LMBR1L, LMNB1, LRCH4, LRRFIP1, LRRK1, MALT1, MAN1A1, MAN2B1, MAP2K1, MAP3K11, MAP3K14, MAP4K4, MAT2A, MB21D2, MCOLN2, MED13, MED13L, MED14, MEF2A, MEF2C, MEF2D, METRNL, MFSD12, MINK1, MMGT1, MOB1A, MOB1B, MOB3B, MREG, MRTFA, MS4A6A, MTHFD1L, MTHFD2, MTMR10, MTSS1, N4BP2, NAAA, NAGA, NAP1L1, NAV1, NCOR2, NECAP2, NECTIN2, NEK6, NFKB1, NFKB2, NFKBIE, NIN, NLRP3, NOPCHAP1, NR4A2, NR4A3, NRARP, NRIP1, NSD1, NUB1, NUP62, OPN3, OSBPL8, OSTF1, OTUD1, PABPC4, PALLD, PBRM1, PDE4A, PDE7A, PDS5B, PDZD8, PEA15, PHYKPL, PICALM, PIK3CA, PIK3CG, PIKFYVE, PIM3, PITPNM1, PKIB, PLSCR1, PLXDC2, PLXNA1, POGK, POGLUT1, PRPF4, PRXL2C, PTBP3, PTP4A2, PTPN1, PTPN2, PURB, PXDC1, RAB31, RAB34, RAB4B, RAB8B, RAB9A, RALA, RAMP1, RAP1B, RAP2A, RAPGEF1, RAPH1, RASSF4, RB1, RBM3, RBPJ, RCC2, REL, RELB, RELT, REPIN1, REV3L, RFTN1, RFX5, RGS1, RGS10, RHOF, RIPK2, RNASE6, RNF168, RNH1, RP2, RPA2, RPS6KA3, RTN1, RUBCN, RUFY1, RUFY3, RUNX2, SAMD8, SAMHD1, SATB1, SCNM1, SCO2, SCRN1, SEC11A, SEL1L3, SERPINB1, SERPINB9, SERTAD2, SFT2D2, SH2B3, SIAH2, SIK1, SINHCAF, SIPA1L1, SLC1A4, SLC25A28, SLC39A10, SLC41A2, SLC44A1, SLC7A1, SLC7A11, SLC9A7, SMAD7, SMARCE1, SPECC1, SPIB, SRSF2, SSH1, STARD4, STARD7, STAT6, STK38L, STK4, SULF2, SUSD1, SYNGR2, TAMALIN, TBL1X, TCF4, TES, TET2, TFCP2, TGFA, TGFBR1, TIAM1, TIMP1, TMEM109, TMEM131, TMEM176B, TMEM273, TMEM39A, TMSB4X, TNFAIP8, TNFSF13B, TNIP2, TOB2, TOMM34, TOR3A, TPM3, TRABD, TRADD, TRAF1, TRAF5, TRAFD1, TRIM38, TRIP10, TSPAN33, TTYH2, TTYH3, TUBA1A, TUBA1B, TXN, TYK2, TYMP, UBE2Q2, UBE2W, UBXN1, UGCG, USP12, UVRAG, VASH1, VEGFA, VPS13C, VPS8, WARS1, WDR33, XPO1, YPEL5, ZBED1, ZBTB10, ZDHHC7, ZFAND5, ZMIZ2, ZNF207, ZNF331
Column: pnas.2121720119.sd02.xlsx-Dendritic_cells-Supplemental_Dataset_2

Genes (1307): ABHD5, ABI1, ABL1, ABTB2, ACAP3, ACBD3, ACOX3, ACSL3, ACTG1, ACTN4, ACVR1B, ADAM15, ADAM17, ADGRF1, ADNP, ADRB2, AEBP2, AEN, AFAP1, AFDN, AFF4, AGAP1, AGFG1, AGO2, AHDC1, AKAP1, AKAP13, AKAP17A, AKAP6, AKAP8, AKAP8L, AKAP9, AKIRIN2, ALDH1A3, AMBRA1, AMMECR1L, AMOTL1, ANGPTL4, ANKLE2, ANKRD10, ANKRD12, ANKRD13A, ANKRD17, ANKRD28, ANKRD9, ANXA1, ANXA2, ANXA3, AP1AR, AP1G2, APC, APPBP2, AQP3, ARF4, ARF6, ARGLU1, ARHGAP10, ARHGAP12, ARHGAP21, ARHGAP27, ARHGAP29, ARHGAP32, ARHGAP5, ARHGEF10L, ARHGEF5, ARHGEF7, ARID1B, ARID4A, ARID5A, ARID5B, ARIH1, ARL4A, ARL5B, ARRDC1, ARRDC2, ARRDC3, ASH1L, ASXL1, ATAD1, ATF3, ATF4, ATF7IP, ATG101, ATG9A, ATL2, ATN1, ATOSA, ATP11B, ATP13A4, ATP1A1, ATP8B1, ATXN2, ATXN7, AXIN1, B3GNT3, B3GNT7, BACE2, BAIAP2, BAIAP2L1, BAZ1A, BAZ2A, BAZ2B, BBC3, BCAR1, BCL10, BCL2L1, BCL6, BCL9L, BCR, BDP1, BFAR, BHLHE40, BICDL2, BIRC3, BOK, BRAP, BRD1, BRD10, BRD2, BRD3, BRD4, BRD8, BRINP1, BRPF1, BRWD1, BSDC1, BTAF1, BTG2, BTG3, BTN2A1, C1GALT1, C1orf198, C21orf91, C2CD2, CACFD1, CALCOCO1, CALM2, CAMSAP1, CAMSAP2, CAMSAP3, CAMTA1, CAPN2, CARHSP1, CARMIL1, CASP3, CASZ1, CBX4, CCDC12, CCDC149, CCDC186, CCDC50, CCDC6, CCDC93, CCNG2, CCNL1, CCNL2, CCNT2, CCNYL1, CCSAP, CD151, CD276, CD2AP, CD55, CD59, CDC34, CDC37L1, CDC42BPG, CDC42EP1, CDC42EP4, CDC50B, CDC5L, CDCP1, CDH1, CDK13, CDK16, CDK5RAP3, CDK8, CDK9, CDKN1A, CDKN1B, CDKN2AIP, CDR2, CDYL, CEACAM1, CEBPD, CEBPG, CEBPZ, CENPB, CEP170B, CEP350, CEP41, CGN, CGNL1, CHD1, CHD2, CHD6, CHD7, CHD9, CHKA, CHMP2B, CHMP4C, CHPF, CHSY1, CHTOP, CIRBP, CITED2, CLCA4, CLDN1, CLDN12, CLDN3, CLDN4, CLDN7, CLDN8, CLIC4, CLINT1, CLIP1, CLK1, CLK3, CLK4, CLMN, CLPX, CLUH, CMTM7, CNIH4, CNKSR3, CNOT12, CNOT2, CNPPD1, COBL, COBLL1, COG3, COPS2, COQ10B, COQ8A, CPEB2, CPEB3, CPEB4, CPSF7, CPTP, CRACR2B, CRBN, CREBRF, CRIM1, CRIP2, CRK, CRKL, CRYAB, CSNK1A1, CSNK1D, CSNK1E, CSRNP1, CTBP2, CTNNAL1, CTNND1, CTTN, CTTNBP2NL, CWC25, CX3CL1, CXADR, CXCL2, CYTH2, DAAM1, DAB2IP, DAG1, DAPK2, DAPK3, DAPP1, DCUN1D4, DDIT3, DDIT4, DDR1, DDX17, DDX5, DEDD2, DEGS1, DENND1B, DENND4A, DEPP1, DGCR2, DGKA, DGKH, DIAPH1, DIP2A, DIP2B, DLG3, DLG5, DLGAP4, DMD, DNAJB1, DNAJB6, DNAJB9, DNAJC21, DNTTIP1, DNTTIP2, DSC2, DSG2, DSP, DST, DSTYK, DUSP1, DUSP14, DUSP16, DUSP4, DUSP8, DVL1, DYNC1LI1, DYNC1LI2, DYRK1A, EAPP, ECHDC2, EEA1, EEF2K, EEIG1, EFNA1, EFNB2, EGF, EGFR, EGR1, EHD4, EHF, EHMT1, EIF2AK3, EIF2B2, EIF2B4, EIF3A, EIF4A2, EIF4A3, EIF4G1, EIF5, EIF5B, EIF6, ELF1, ELF2, ELF3, ELL2, ELMO3, ELOA, EMP1, ENAH, ENPP4, ENTPD6, EPB41L5, EPC1, EPC2, EPCAM, EPS8L2, ERBB2, ERBB3, ERC1, ERN1, ERO1A, ERRFI1, ESCO1, ESR1, ESRP1, ESRP2, ESYT2, EXTL3, EZR, F2RL1, FADD, FAF2, FAM114A1, FAM120B, FAM13A, FAM13B, FAM193A, FAM241A, FAM53C, FAXDC2, FBLIM1, FBXL3, FBXO11, FBXO28, FBXO32, FBXO34, FBXW7, FCHO2, FEM1B, FEM1C, FERMT2, FGD4, FGFR1, FHIP2B, FHOD1, FIP1L1, FKBP5, FLII, FLNB, FNBP1L, FNBP4, FNIP1, FNTA, FOS, FOSB, FOXC1, FOXJ3, FOXN2, FOXO1, FOXO3, FRMD4B, FRS2, FUT3, FXYD3, GAB1, GABARAPL1, GADD45A, GADD45B, GALE, GALNT3, GAREM1, GARRE1, GATA3, GATAD2B, GBP2, GCLC, GCLM, GCNT1, GCNT2, GGNBP2, GIGYF2, GIPC1, GLRX, GNA11, GNL2, GNL3, GOLGA2, GOLGA3, GOLGA4, GOLGA5, GOLGB1, GOLPH3, GOLPH3L, GPAT4, GPATCH8, GPHN, GPRC5C, GRAMD2B, GRB7, GREM2, GRHL1, GSE1, GSN, GTPBP1, GTPBP2, H1-0, H1-10, H1-2, H1-4, H2AC6, H2BC12, H2BC5, H3-3B, H4C3, HAPLN3, HAPSTR1, HBP1, HDAC5, HDHD3, HEBP2, HECTD1, HECTD3, HELZ, HERC2, HERC3, HERC4, HERPUD1, HERPUD2, HES1, HEXIM1, HGS, HIP1R, HIVEP2, HK2, HMGA1, HMGXB3, HMOX1, HMOX2, HNRNPDL, HNRNPH3, HOMER2, HOOK1, HOOK2, HPS5, HSP90AA1, HSPA1A, HSPA1B, HSPB1, HSPH1, ICA1, IER2, IER3, IER5, IFRD1, IGF1R, IGF2BP2, IGSF3, IL4R, IL6ST, INF2, INO80, INO80D, INSR, IP6K1, IRF2BP2, IRF6, IRS2, IRX3, IRX5, ISG20, ITGA2, ITGA3, ITGA6, ITGAV, ITGB4, ITGB6, ITGB8, ITPKC, ITPRID2, ITSN1, ITSN2, IWS1, JADE1, JMJD1C, JMJD6, JMY, JUN, JUNB, JUND, JUP, KANK1, KANSL1, KAT5, KAT6B, KBTBD2, KCNJ2, KCNK1, KCNK6, KCNN4, KCTD9, KDM3A, KDM4B, KDM5B, KDM5C, KDM6A, KDM7A, KDSR, KEAP1, KHDRBS3, KHNYN, KIAA0232, KIAA1217, KIAA1671, KIF13A, KIF13B, KIF1B, KIF1C, KIF21A, KIF5B, KIFBP, KLF11, KLF15, KLF3, KLF5, KLF6, KLF9, KLHDC2, KLHDC8B, KLHL21, KLHL24, KLK6, KMT2A, KMT2C, KMT5B, KPNA1, KPNA4, KRR1, KRT15, KRT18, KRT19, KRT7, KRT8, KRT80, KTN1, LAMB2, LAMB3, LARP1B, LATS1, LCOR, LDAF1, LDLR, LEMD2, LEMD3, LGALSL, LGR4, LIFR, LIMA1, LIMCH1, LIPH, LLGL2, LMNA, LMTK2, LONRF1, LPIN1, LRATD2, LRIG1, LRP2, LRRC8A, LRRFIP2, LSR, LSS, LTN1, LUC7L, LURAP1L, LZTS2, MACC1, MACF1, MACO1, MAFF, MAFG, MAFK, MAGI1, MAGI3, MAGIX, MAML3, MAP1B, MAP1LC3B, MAP1S, MAP2K3, MAP2K4, MAP2K7, MAP3K1, MAP3K20, MAP3K21, MAP4, MAP4K5, MAP7, MAP7D1, MAPK1IP1L, MAPK6, MAPRE2, MARK2, MARK3, MARVELD2, MARVELD3, MAST4, MBD2, MBNL2, MCAM, MCFD2, MCL1, MDM4, MEAF6, MED10, MED15, MED24, MEPCE, MEX3C, MFHAS1, MFSD6, MGAT4B, MIB1, MICAL3, MICALL2, MIDEAS, MIDN, MIER1, MINDY2, MKNK2, MLXIP, MOB2, MOGS, MORC3, MPHOSPH10, MPRIP, MPST, MPZL2, MPZL3, MRNIP, MSH6, MSL1, MT1E, MT1F, MT1G, MT1M, MT1X, MT2A, MTAP, MTMR12, MTMR3, MTURN, MTUS1, MUC15, MUC4, MXI1, MYC, MYH14, MYH9, MYO10, MYO18A, MYO1C, MYO1E, MYO5B, MYO5C, MYO6, MYO9A, MYSM1, N4BP2L1, N4BP2L2, NAA35, NAALADL2, NACC2, NBPF1, NCBP3, NCK1, NCK2, NCOA2, NCOA3, NCOA6, NCOA7, NDEL1, NDRG1, NDRG2, NECTIN2, NECTIN4, NEDD4L, NEDD9, NEK7, NET1, NFAT5, NFE2L1, NFIB, NFIC, NFIL3, NFX1, NHLRC2, NHSL3, NIBAN2, NIPBL, NKTR, NOSTRIN, NPAS2, NPC1, NPEPPS, NR1D2, NR2F6, NR4A1, NRBP1, NRIP1, NSRP1, NT5C2, NTN4, NUDCD3, NUFIP2, NUP153, NUPR1, NXF1, OCLN, OFD1, OGA, OGT, ORMDL3, OSBPL10, OSBPL2, OSBPL9, OSER1, OSMR, OTUD4, OVOL1, OXR1, OXSR1, PACSIN3, PAF1, PALLD, PALS1, PAN3, PARD3, PARD6B, PATJ, PAWR, PCDH1, PCF11, PCGF3, PCNT, PDCD4, PDK4, PDLIM5, PDP1, PDZD2, PELI1, PELO, PER1, PER2, PERP, PFDN2, PGM3, PGPEP1, PGRMC2, PHACTR4, PHC2, PHF1, PHF13, PHF2, PHF3, PHIP, PHLDA1, PHLDA2, PHLPP1, PHRF1, PIEZO1, PIK3CB, PIK3IP1, PIK3R3, PIM3, PINK1, PIP4P1, PISD, PKN2, PKN3, PKP3, PLEC, PLEKHA1, PLEKHA5, PLEKHA6, PLEKHF1, PLEKHG3, PLEKHH3, PLEKHM1, PLK2, PLK3, PLP2, PLPP2, PLXNB2, PNISR, PNN, PNPLA2, PNPLA8, PNRC1, POLG, PPFIA1, PPFIBP2, PPIF, PPIG, PPIL4, PPL, PPM1A, PPM1K, PPP1R10, PPP1R13B, PPP1R15A, PPP1R15B, PPP1R16A, PPP2CA, PPP2CB, PPP2R2A, PPP2R3A, PPP4R1, PPP4R2, PPP4R3A, PPP6R3, PPTC7, PRKAA2, PRKAB1, PRKCI, PRMT2IP, PRPF38B, PRRG4, PRSS8, PSD3, PSMD12, PSME4, PTBP1, PTK2, PTK6, PTP4A1, PTPN14, PTPRK, PUM1, PUM2, PURA, PWWP2B, PXDC1, QRSL1, R3HDM4, RAB11FIP1, RAB11FIP5, RAB3IP, RAB5A, RAB9A, RABGAP1, RAD21, RAD23B, RAI14, RALGDS, RANBP9, RANGAP1, RAP1B, RAP2B, RAPGEF2, RAPH1, RASA1, RASA2, RASAL2, RASEF, RASSF1, RASSF7, RB1CC1, RBBP6, RBBP8, RBFOX2, RBM18, RBM25, RBM26, RBM33, RBM39, RBM5, RBM6, RC3H1, RCOR3, REEP3, RELA, RELCH, REPS1, REST, RETREG1, RETSAT, REV1, RGL2, RHOB, RHOU, RHOV, RHPN2, RICTOR, RIF1, RIN2, RIOK3, RIOX2, RIPK1, RLF, RNF103, RNF115, RNF169, RNF19A, RNF24, RNF38, RNF43, RNMT, ROCK2, RORA, RORC, RPS6KA5, RPS6KB1, RRAGC, RRAS, RRBP1, RRP12, RSBN1L, RSF1, RSPRY1, RSRC2, RSRP1, RUFY3, RUNX1, RYBP, RYK, S100A16, SACK1F, SACK1G, SACK1H, SAP30BP, SAR1B, SAV1, SBDS, SBF1, SBNO2, SCAF8, SCAMP1, SCAP, SCAPER, SCRIB, SDC1, SDC4, SDCBP2, SEC24A, SEC24B, SELENOS, SEMA4B, SENP6, SERINC1, SERTAD1, SERTAD2, SESN1, SESN2, SESTD1, SETD2, SETD5, SETD7, SFN, SFPQ, SFSWAP, SGK1, SGMS1, SGSM2, SGSM3, SH3BP4, SH3BP5, SH3D19, SH3GLB1, SH3GLB2, SHROOM3, SHTN1, SIK2, SIN3A, SIRT1, SKI, SLC12A7, SLC16A4, SLC17A5, SLC1A5, SLC20A1, SLC20A2, SLC25A25, SLC25A29, SLC25A36, SLC25A37, SLC29A1, SLC2A1, SLC30A1, SLC30A2, SLC35C1, SLC37A1, SLC38A2, SLC3A2, SLC5A1, SLC5A6, SLC6A14, SLC7A2, SLC9A1, SLCO4C1, SLFN13, SLFN5, SLK, SLMAP, SLTM, SMAD2, SMAD4, SMARCA2, SMC5, SMG1, SMS, SMURF1, SNRNP70, SNX9, SOCS6, SOS2, SOWAHC, SOX10, SOX4, SOX9, SPART, SPATA13, SPATS2L, SPEN, SPIN1, SPINT1, SPIRE1, SPNS2, SPSB3, SPTAN1, SPTBN1, SPTSSA, SQSTM1, SRCAP, SREBF1, SREK1, SRF, SRRM1, SRRM2, SRSF11, SRSF3, SRSF4, SRSF6, SRSF7, SSH3, ST14, STK40, STON2, STRBP, STRN, STRN3, STX12, STX17, STX3, SUCO, SUN1, SUN2, SURF6, SVIL, SWAP70, SYNE2, SYNJ2, SYPL1, SYTL2, SYVN1, TACC2, TACSTD2, TAF1D, TARDBP, TASOR2, TBC1D15, TBC1D23, TBC1D30, TBC1D8, TBC1D9, TCERG1, TCF7L2, TEAD1, TENT5A, TENT5B, TERF2IP, TES, TFAP2A, TFAP2C, TFCP2L1, TGFA, TGFBR2, TGFBR3, TGIF1, TIA1, TICAM1, TINAGL1, TIPARP, TJP1, TJP2, TJP3, TLE1, TLK1, TLR1, TLR2, TM4SF1, TMBIM1, TMC4, TMC5, TMCO4, TMEM106B, TMEM125, TMEM165, TMEM184A, TMEM43, TMEM63A, TMEM87A, TMF1, TMPRSS2, TMUB2, TNFAIP1, TNFRSF10A, TNFRSF11A, TNFRSF11B, TNFRSF12A, TNFRSF1A, TNFSF10, TNPO2, TNRC6A, TOB1, TOPORS, TOR1AIP2, TP53BP2, TRA2B, TRAF4, TRAK2, TRIB1, TRIM2, TRIM24, TRIM26, TRIM27, TRIM33, TRIM47, TRIM8, TRIO, TRIP10, TRIP11, TRPM4, TRPS1, TSC22D1, TSC22D2, TSC22D3, TSPAN15, TTC7A, TTC9, TUBA1C, TUBA4A, TUBB4B, TUFT1, TUT7, TXLNG, TXNIP, TXNRD1, U2SURP, UACA, UAP1, UBALD2, UBAP1, UBAP2, UBB, UBC, UBE2B, UBE2G1, UBE2H, UBE2O, UBN2, UBR2, UBR5, UCK2, UIMC1, ULK1, UPF1, UPF2, URGCP, USP1, USP12, USP25, USP47, USP53, USP54, USP6NL, UTRN, VASN, VCL, VEGFA, VEZF1, VEZT, VGLL4, VPS37B, VRK2, WAC, WASL, WDR13, WDR33, WDR43, WDR6, WEE1, WIPI1, WSB1, WWC1, WWTR1, XBP1, XPC, YAP1, YBX3, YES1, YJU2B, YPEL2, YPEL3, YPEL5, YTHDC1, YTHDF1, YTHDF2, YWHAH, YY1AP1, ZBTB10, ZBTB11, ZBTB16, ZBTB18, ZBTB2, ZBTB21, ZBTB35, ZBTB38, ZBTB41, ZBTB43, ZBTB7A, ZBTB7B, ZC3H11A, ZC3H12A, ZC3H13, ZC3H7A, ZCCHC2, ZFAND5, ZFP36, ZFP36L1, ZFP36L2, ZFR, ZFX, ZMYND8, ZNF107, ZNF148, ZNF217, ZNF24, ZNF276, ZNF280D, ZNF292, ZNF33A, ZNF395, ZNF451, ZNF462, ZNF518A, ZNF562, ZNF598, ZNF609, ZNF638, ZNF644, ZNF704, ZNF710, ZNF750, ZNF800, ZRANB1, ZSWIM8, ZXDC
Column: pnas.2121720119.sd02.xlsx-LC1-Supplemental_Dataset_2

Paper: PMC9169737 (part 3 of 4)
